Paper: PMC6070533
Gene lists read by software from the paper's tables and supplementary files (Rummagene). Names were converted to human gene symbols, whatever the organism studied; row order is not kept.

Column: 41598_2018_29990_MOESM2_ESM.xlsx-Seeds-Symbol
Caption: Supplementary Data
Genes (359): MSC SLC30A3 BCL2A1 IAPP CREBBP MT1E SOD1 VRK1 RANGAP1 HGF SGCG IL2RA CFLAR DYNC1H1 CASP10 PSMD2 STMN1 GFAP MT1H TGFB1 SRSF9 ANKRD2 GRIA1 PTBP1 TK2 PLS3 GDI1 LGALS1 CALB2 GRN CRAT SIGMAR1 ACTA1 PON2 ALS2 LAMP2 JUND TFG P4HB TRPM7 TARDBP TRAK2 HSD17B6 RAB1A DPP6 FKBP6 HSPB1 JAK3 HFE YWHAQ GPX1 SLC5A7 NEFH TXN RARS2 FKBP3 BCL2L1 MAGT1 FKBP9 PRDX6 RBMS3 ST13 TSC2 CAT SPG11 VEGFA RBMY1A1 LMLN ZNF629 NFKB2 ATXN1 PKD1 HNRNPR IL6 TIMP3 RREB1 UBQLN2 FKBP14 CASP4 PERM1 CFDP1 GLE1 MT1A CRPPA TRPV4 FOS AIFM1 ZNF569 NOX1 TIAM1 ASCC1 PRPH FKBP8 FKBP7 SERF2 MT1F GBX2 LAMP1 SETX CHRNA4 CTF1 AKT1 CHAT VPS54 RXRA DNAJB2 FAS GTF2H2 FMO1 CYBB ZNF436 CD14 FASLG VAC14 UNC13A RIPK3 CD40LG CAPN2 CNTN4 KIF3C FKBP4 RIGI FKBP11 APP CDH12 CD68 CPLANE1 EXOSC8 EPG5 SIX2 ATXN2 AOX1 TUBA4A XBP1 MT1B ERBB4 IL3 CCS GRM2 MT1M FAM20C TSEN54 GRIA3 KIF1A CNTF SLC25A37 MTHFSD CD7 CCR2 GSR LIX1 C9orf72 OPTN SLC33A1 DAO EPHA3 SHC1 CTSD WNT7A SQSTM1 NTF3 SLC1A2 GDNF FKBP10 BSG CASP1 NIF3L1 UCN TAF15 APOE DCTN2 HNRNPA2B1 SLC6A3 ARTN SNCA EXOSC3 PNPLA6 IGHMBP2 GABPA BCL2 ANKRD1 ALG1 TMSB4X MAP3K5 TAF12 MAP1B REEP1 NOS1 PRDX2 DHX16 ZNF763 FBXO38 LGALS16 SELPLG ZNF253 DERL1 GRIA4 RIPK1 ANG GRIA2 WDTC1 C19orf12 DMD DDX19A FOLH1 SPAST HECW1 HSPB3 PRNP NFE2L2 LGALS13 ATP7A GLYAT TMPRSS13 PTS AGPAT2 GM2A FGGY TXNRD1 PON3 PDGFA NAIP NEFL CHCHD10 LMNA LIF MT1G TSC1 NOLC1 DPYSL3 POMGNT1 KIFAP3 PEDS1 MTOR MSMB SNAI1 CASP8 CEP126 PRRX2 CLU BICD2 NF1 CD47 EPO IVL SS18L1 MEPE NR1H2 DAXX SLC16A1 COIL CHMP2B DBX1 IGFALS IL1B PLEKHG5 GART FKBP2 GABRA1 HSPB8 P3H3 SOD2 CAPN1 SMN1 HNRNPA1 MAK16 GEMIN4 CASP3 TBK1 RRM2 NDUFA2 GLI3 SCO2 DDX20 MAPT PENK CASP12 SOD3 SNCG ATXN3 FKBP1A DYSF EIF4G2 AR TP53 HDAC1 FST EPHX3 XIAP RTN4 PARK7 PNO1 UBE2V1 TLE3 EPHX4 DDX46 ISG20 KHSRP MST1 STRADB FUS KPNB1 PFN1 TRA2B SERF1A AKT3 SLC1A1 UBA1 OTOG VIM FGF6 ITPR2 FKBP1B SCYL1 ZPR1 NOTCH3 SRRM2 CST3 HSF1 ASAH1 CRYAB SNRPN VAPB GSX2 SUGP1 PRF1 PON1 TNF BSCL2 GEMIN2 SLC30A6 FKBP5 MTNR1A SERPINA3 CYP27A1 ATN1 DCTN1 LAT APEX1 MAPK14 FHL1 CRTAC1 CDK5 LAS1L ALPI TRIP4 GRIK1 IL17A INA SORT1 ARHGEF28 HSPA4 ACTB LDLR MT1X SNUPN VCP FIG4 MATR3

Column: 41598_2018_29990_MOESM2_ESM.xlsx-S2B_Evidences-symbol
Caption: Supplementary Data
Genes (206): HNRNPF STUB1 RPIA STK3 HTRA2 SMAD3 SF3A2 NR4A1 STK4 BAG6 MDM4 GSN EEF1D BAD NRIP1 BID EGF STAT1 GTF2H1 LRRK2 ETNK2 RHOA RBPJ RNPS1 CDC37 LMNB1 NFKB1 ZMAT1 MMP2 SNRPB SNRPC XPO1 RBMX BIRC2 MAP1LC3B ACTG1 TGFBR1 DGCR6L XRCC5 KAT5 LMNB2 RHEB EIF3G APPL2 ATOSB HSPA5 TXNDC9 YWHAG TXNDC5 ADAMTS12 SPANXN2 MYH9 IKBKB NUDT21 CCT5 CT45A1 KRTAP19-2 MYOZ1 CASP8 PIAS2 KPNB1 SPATC1L GPKOW DTNB TNFAIP3 HSPB2 ESR1 CSNK2A1 CDC34 YBX1 LENG8 LYN DAB1 LOC102724594 YWHAZ RASSF5 HSPA8 BCL3 BAIAP2 DAXX BAX MAP3K7 PELP1 CLK1 SOCS7 EXOSC1 SENP3 ACD YWHAE HABP4 UBL5 TGFBR2 CATSPERT ERBB2 CLIP1 CSTF2 DHX9 UBE2K U2AF1 PLD2 FGF16 TSEN15 NEK6 BAK1 EXOSC5 HSPB6 RIPK1 TUBB TP53BP1 ZNF20 MDM2 KRTAP19-5 NCF1 EMD BAG3 RXRB BAG1 USO1 NCKIPSD HNRNPH1 RASSF1 SNAPIN SNRPF UBE2L3 FOXD4L1 DDX20 USP2 AHCYL1 SF3B2 SIRT1 KPNA5 RPS6KB1 SRSF1 CLK3 IRS1 ATF2 TRIML2 EPM2AIP1 LUC7L2 SRSF3 SMIM3 UBC CDK7 RABAC1 PHF21A HSPB7 EEF1A1 DAG1 HNRNPA1 RBFOX1 BCL2L11 ERCC2 ERCC3 EXOSC4 UBE2A MISP RASD1 UBE2N MIF4GD RELA NR3C1 GSK3B SP4 DES MYLIP HSPA1A QRICH1 RPTOR EIF4EBP1 TRAPPC6A NCOA1 SAXO4 CHUK PSME3 MYC MYPOP MAPK8 CFL1 YTHDC1 SLC25A48 TCEA2 PCGF2 CCDC172 RALY NOL3 RFC5 ITCH H2AX TAF9 UBE2E1 KPNA6 JUN SREBF1 FADD AEN UBQLN1 CCT2 SRPK2 BOLL RICTOR PCBP1 OLIG3 IQGAP1 EIF3F C22orf39 CHEK1

Column: 41598_2018_29990_MOESM2_ESM.xlsx-Disease_associations-symbol; 41598_2018_29990_MOESM2_ESM.xlsx-Clusters-symbol
Caption: Supplementary Data
Genes (232): RPS6KB1 CHEK1 SNAPIN DAXX RASD1 PHF21A PCBP1 C22orf39 COIL NUDT21 GSN XIAP U2AF1 EIF3G USO1 SOCS7 AEN ZNF20 LMNB1 BID RPTOR BAX KPNB1 NRIP1 PIAS2 JUN RNPS1 TP53BP1 CLIP1 YBX1 TUBB MAP3K7 MAP1LC3B NR3C1 EXOSC1 BAK1 UBQLN1 ACTG1 HABP4 ERCC3 NFKB1 SLC25A48 ADAMTS12 SRPK2 ATXN1 EPM2AIP1 SP4 KAT5 UBE2N ACD DGCR6L RIPK1 EEF1A1 UBC MAPK8 RBFOX1 HSPB6 IRS1 SPATC1L CSNK2A1 ETNK2 SNCA FOS SPANXN2 LUC7L2 EGF RBMX SRSF3 YWHAG KPNA5 CDC37 TRIML2 TNFAIP3 KRTAP19-2 ESR1 BAG6 BOLL TCEA2 GSK3B TGFBR1 TRA2B UBE2E1 IQGAP1 CASP8 GDI1 SNAI1 PARK7 HSPB2 TXN RPIA FGF16 CCT5 HNRNPF LOC102724594 SMN1 SF3A2 SMAD3 RHOA YWHAE MYH9 PELP1 LRRK2 STUB1 TXNDC9 LMNB2 IKBKB RFC5 MTOR YWHAZ SRSF1 NOL3 MDM4 VRK1 ERBB2 CCDC172 ZMAT1 BAG1 MYLIP NCKIPSD RXRB TMSB4X BCL2L1 PCGF2 RABAC1 DES MMP2 MYC SF3B2 USP2 SMIM3 SNRPC STK3 HSPA5 HTRA2 RASSF5 SIRT1 HSPB1 EIF3F ERCC2 SNRPF EXOSC4 HSPA8 ATF2 RASSF1 CCT2 UBL5 RHEB CHUK NCOA1 NEK6 FOXD4L1 MIF4GD GTF2H1 HSPA1A BAG3 PLD2 XRCC5 QRICH1 UBE2K TP53 DTNB BCL3 OLIG3 KPNA6 EMD MAPT RICTOR YTHDC1 EEF1D NR4A1 ITCH BCL2L11 TSEN15 UBE2A CFL1 SREBF1 EXOSC8 TXNDC5 CDC34 PTS STAT1 SENP3 ATOSB HNRNPH1 NCF1 MISP LYN DDX20 TRAPPC6A BAIAP2 KRTAP19-5 XPO1 GPKOW H2AX HSPB7 BIRC2 RALY RELA AHCYL1 OPTN DHX9 MYOZ1 APP HNRNPA1 CLK1 SAXO4 CLK3 MDM2 TAF9 MYPOP STK4 LENG8 UBE2L3 SNRPB DAB1 CRYAB CT45A1 EIF4EBP1 FAS TGFBR2 BAD DAG1 MAP3K5 CDK7 RXRA RBPJ EXOSC5 CSTF2 FADD PSME3 CATSPERT APPL2
